Paper: PMC3495133
Source: Rummagene, which extracts columns of genes from supplementary tables. Genes are given as human symbols even where the study used another organism, and not in the table's order.

Column: v1.xml-Table_3-Unnamed_0
Genes (6): FADS1, FADS2, FGF9, GLA, TEAD1, TIMP1
